Paper: PMC4675542
Gene lists read by software from the paper's tables and supplementary files (Rummagene). Names were converted to human gene symbols, whatever the organism studied; row order is not kept.

Column: pone.0144190.s004.doc-0-Gene_symbol
Caption: phenol-chloroform extraction using standard procedures [17]. SNP genotyping was performed as described in the **S3 Table**  Genotyping methods applied for selected SNPs.(DOC)  Click here for additional data file
Genes (15): PTGS1, IL10, IFNG, IL6, PDE4D, LTA, CTLA4, CRP, CCR5, IL4, TGFB1, SERPINE1, TNF, FGA, FGB
